Paper: PMC11629688 (part 1 of 3)
Gene lists read by software from the paper's tables and supplementary files (Rummagene). Names were converted to human gene symbols, whatever the organism studied; row order is not kept.

Column: vdae172_suppl_supplementary_table_s2.xlsx-Sheet1-SHH_MB_tumour_markers_Hovestadt_et_al_2019
Genes (176): ACOT7, ALDH1A3, ALDOC, ANAPC13, ANK3, ANKRD6, ANP32E, ARC, ARL6IP5, ASIC1, ATP6V1G2, BAIAP2L2, BIRC5, BOC, BSCL2, C11orf87, CASP3, CCN1, CCNB1, CCNB1IP1, CCNB2, CCNG1, CDC20, CDK1, CENPH, CENPM, CENPU, CFAP298, CHGB, CIAO2B, CKAP2, CKB, CKS1B, CKS2, CLDN1, CLEC18A, CLNS1A, CNR1, CNTN1, CNTN2, CPZ, CRIP2, CRYAB, CXCR4, DCC, DDAH2, DDIT4, DEK, DNAJB1, DNAJC9, DPP6, DYNLT1, EGR2, EIF3E, EIF3F, EIF3M, ENO2, ESD, FANCI, FAP, FBL, FBXO5, FEZ1, FOS, FOXS1, GAP43, GASK1B, GCSH, GFAP, GMNN, GNG2, GNG3, GNG5, GPR78, H2AZ1, H3-3A, H4C3, HES6, HIGD2A, HMGB2, HMGN2, ID2, IMPDH1, IMPDH2, INA, JUNB, KCNIP4, KIF22, KIFAP3, KLC1, KPNA2, KRT14, LDHA, LTA4H, MAD2L1, MAP1LC3B, MELK, MEST, MFAP2, MFAP4, MGP, MLLT11, MMP11, MRPL50, NDUFB5, NDUFB8, NELL2, NEUROD1, NGRN, NHLH1, NNAT, NRIP2, NSG1, NSG2, NTRK3, NUF2, NUSAP1, OCIAD2, OSTC, PBK, PCLAF, PCNA, PGF, PGM1, PLTP, POLR1H, PTTG1, RAB6A, RAD51AP1, RANBP1, RASSF4, RELN, RNASEH2A, RPL12, RPL36AL, RRM1, RRM2, RTN1, S100A11, SCG5, SCP2, SDHD, SELENOP, SERPINF1, SH3GL2, SMC4, SNRPB, SOSTDC1, SSTR2, STMN2, STMN4, SYT4, TAGLN3, TGIF1, TMEFF2, TMEM106C, TMEM123, TMEM98, TMPO, TMSB10, TOP2A, TPPP3, TPX2, TRIM9, TSPO, TUBA1B, TUBB2A, TUBB4B, TYMS, UBE2C, UBE2L6, UBE2T, UCHL1, VIM, ZFP36L1, ZWINT

Column: vdae172_suppl_supplementary_table_s2.xlsx-Sheet1-Wnt_MB_tumour_markers_Hovestadt_et_al_2019
Genes (393): AANAT, ABHD12B, ABHD14A, ACAT2, ACKR3, ACOT7, ACSS2, ADAMTS1, ADGRG1, ADSL, AHCY, AKAP6, AKR1B1, AMBRA1, AMHR2, ANKRD36, APCDD1, AQP3, ASF1B, ASS1, ATF3, ATP1A2, ATP1A3, ATP1B1, ATP5MC1, ATP6V0D1, AURKB, BHLHE40, BIRC5, BMP4, BSCL2, BTBD8, BTG2, CA10, CA4, CADM3, CADPS, CALCRL, CAMK4, CAPS, CASP3, CCBE1, CCNA2, CCNB1, CCNB1IP1, CCNB2, CCNG1, CCNL1, CD164, CD320, CD44, CD9, CDC123, CDC20, CDCA3, CDCA4, CDCA5, CDCA7, CDCA8, CDHR1, CDK1, CDKN3, CENPF, CENPH, CENPK, CENPM, CENPU, CES1, CGRRF1, CKB, CKS1B, CKS2, CLDN11, CLIC1, CLK1, CMSS1, CNIH1, COA3, COA4, COA5, COL13A1, COL16A1, COL1A1, COL1A2, COPS9, CPLX3, CPNE6, CPNE9, CRABP2, CRIP2, CST3, CTSK, CXADR, CXCR4, CYTL1, DBI, DCTN3, DCXR, DDIT3, DDIT4, DDIT4L, DGKB, DHFR, DKK1, DKK2, DNAJB1, DNAJB9, DNAJC10, DNAJC9, DNPH1, DOK5, DPM3, DPYSL3, DTYMK, DUSP1, DUSP26, DUT, EBF1, EDN3, EEF1E1, EFNA5, EGR3, EMB, ENO2, ENPP2, EPHA3, EPHB6, ESM1, FABP5, FAM241B, FANCI, FAP, FLRT3, FMOD, FOS, FOSB, FRMD6, FRZB, GALNT15, GAP43, GCSH, GEM, GFPT2, GGCT, GINS2, GLT8D2, GMNN, GNB3, GNG11, GNG2, GNG3, GPC6, GSN, GTF3A, H1-2, H1-3, H1-4, H2AC18, H2AC19, H2AC6, H2AZ1, H2BC21, H3-3A, H3C11, H4C3, HEY1, HK2, HMGB2, HSPA1B, ID1, ID3, IFI6, IFITM3, IGF1, IGFBPL1, IMPG2, INSM1, ITM2C, JPT1, JUNB, KCNA5, KCNIP1, KIF23, KIF2C, KIF5A, KIF5C, KLF10, KNSTRN, KPNA2, KRT17, LAMP5, LDLRAD3, LGALS1, LGALS3, LIG1, LMNA, LRP4, LRRC17, LRRN3, LTC4S, MAD2L1, MAP1B, MAP1LC3A, MAP2K6, MCM3, MCM5, MELK, MFAP2, MFAP4, MGP, MLLT11, MRPL20, MRPL54, MT1E, MT1X, MT2A, MT3, MTHFD2, MXD3, MYC, MYOC, MYOT, NDUFA12, NDUFA8, NDUFAB1, NDUFS7, NEK2, NET1, NEUROD1, NEUROD4, NEUROG1, NHLH1, NME1, NME2, NMU, NOP10, NOP16, NPPA, NPS, NR4A1, NRN1, NRP1, NTN5, NTRK1, NUF2, NUSAP1, OCIAD2, OIP5, ORC6, OSR2, OSTC, OTOR, P4HA1, PACC1, PAM16, PARL, PBK, PCDH8, PCDH9, PCK2, PCLAF, PCNA, PCSK9, PDGFC, PDIA2, PET100, PIGF, PIK3R1, PIMREG, PKIA, PLEKHB1, PLEKHF2, PLK1, PLTP, PLXDC1, PMAIP1, PNMT, PPP1R15A, PPP1R1B, PPP2R2B, PRC1, PRMT8, PRNP, PRPH, PSAT1, PTEN, PTGDS, PTN, PTPRO, PTPRR, PTTG1, QPCT, RAD51AP1, RAMP3, RANBP1, RASL11B, RBP1, RGR, RGS17, RIDA, RNASEH2A, RRM2, RTN1, RUVBL1, S100A10, S100A11, S100A13, S100A4, S100B, SACK1D, SCG2, SCG5, SCHIP1, SCP2, SDHB, SEC11C, SELENBP1, SELENOP, SEPTIN4, SERPINE2, SERTAD1, SEZ6L, SHTN1, SLC16A4, SLC1A3, SLC20A2, SLC26A7, SLC7A8, SLITRK6, SNAP25, SOCS2, SOCS3, SOSTDC1, SPARC, SPON2, SPRY2, SRPRB, SSTR2, ST6GALNAC5, STC1, STMN2, STMN4, STX12, SVBP, SYT11, SYT4, TAGLN2, TAGLN3, TATDN1, TGIF1, THOC7, THSD7A, TK1, TMED3, TMED9, TMEM147, TMEM176B, TMEM233, TMEM51, TMEM59L, TNC, TNFRSF11B, TOGARAM2, TOP2A, TP53INP2, TPH1, TPM1, TPX2, TRIB2, TRIM9, TROAP, TUBA1A, TUBB2A, TUBB2B, TUBB3, TVP23B, TYMS, UBE2C, UBE2T, UBL3, UFC1, UHRF1, UNC119, VAMP5, WIF1, WLS, WNT16, ZDHHC22, ZFP36, ZNF254, ZNF385D, ZNF83, ZWINT

Column: vdae172_suppl_supplementary_table_s2.xlsx-Sheet1-Group_3_MB_tumour_markers_Photoreceptor_signature_Smith_et_al_2022
Genes (162): AANAT, ABCA4, ABL2, ADCY9, ADGRV1, AHI1, AIPL1, AMER2, ANKRD33B, ANKRD53, ANO2, ARL13B, ARL6, ARMC9, ATOH7, ATP1B2, AUH, BAZ2B, BBS9, BICRAL, BTBD8, C7orf33, CAMSAP1, CASZ1, CCDC60, CDHR1, CELF6, CEP164, CHRNB4, CIB4, CLSTN1, CMSS1, CORO2B, CRACD, CRADD, CRHR1, CRX, CSTPP1, DET1, DLG4, EGFLAM, EML1, EML4, EOGT, EPB41L2, EPC2, EYS, FAM161A, FAM168A, FBXO31, FOXO6, FRMPD1, FYCO1, GALNT13, GNAT1, GNAT2, GNB3, GNGT2, GRM6, GSE1, GUCY2D, IGSF9, IMPG1, IMPG2, INHBB, ITSN1, KANSL1L, KCNV2, KDM4B, KDM5B, KMT2E, LARGE1, LCORL, LEMD1, LHX3, LOXL1, LRFN1, LRIT2, LRIT3, LURAP1L, MAK, MARCHF1, MIB1, MPP4, MPPED2, MREG, MSI1, MSR1, MTMR8, NCOR2, NDRG3, NEUROG1, NINL, NIPBL, NOL4, NRL, NTNG2, OPN1SW, OTX2, PACSIN1, PCARE, PCBP4, PDC, PDE6B, PDE6C, PDE6H, PIK3R1, PIN4, PLCH2, POU2F1, PPP2R5E, PRDM1, PRKACB, PRKN, PROM1, PRPH2, PTPN13, RAB28, RALGPS2, RAP1GDS1, RASA4, RAX, RAX2, RBP3, RCBTB1, RCVRN, RHBDL3, ROM1, RP1, RPGRIP1, RSPO2, RXRG, SAMD7, SERINC4, SIX6, SLC12A6, SLC35F3, SLC6A15, SLC6A17, SMAD2, SSX2IP, TARS3, TECPR1, TMEM244, TMX1, TRIM74, TRIM9, TTC8, TULP1, TULP4, UBXN4, USH2A, USP49, VXN, XRN1, ZFYVE9, ZNF30, ZNF37A, ZNF573, ZNF736, ZNF782, ZNF875

Column: vdae172_suppl_supplementary_table_s2.xlsx-Sheet1-Group_4_MB_tumour_markers_Unipolar_brush_cell_signature_Smith_et_al_2022
Genes (94): ADCYAP1, ANK3, APBA2, ATP2B1, BARHL1, BLTP1, CACNA2D1, CADPS2, CBLN1, CCDC175, CELF4, CHN2, CHST8, CNKSR2, CNPY1, DDX31, DIP2C, DPY19L3, DRAXIN, DSCAML1, EN2, ENTREP2, EOMES, EPS8, FBXO25, GALNTL6, GJD2, GLRB, GPR158, GRIA2, GRM1, GSG1L, HECW2, HTR5A, JMJD1C, KHDRBS2, KIAA1549L, KIRREL3, LMX1A, LRP1B, LRRN1, LRRN3, MACROH2A2, MAML3, MAPK8, MID1, MPP3, MTCL2, MYEF2, MYO5A, NDST4, NEUROD1, NLGN1, NNAT, NPTX2, NRXN1, NUAK1, NWD2, PCDHA2, PCDHGA2, PCDHGA5, PCDHGA8, PELI2, POLB, PPP1R14C, PTPRM, PTPRO, PYGO1, QRFPR, RFXAP, RNF130, RPH3A, RTN1, SOCS7, SSTR2, STXBP5L, TIAM1, TLL1, TMEM178A, TMEM63C, TRPC3, TRPC5, UNCX, UPP2, VWC2, WNT10B, ZIC1, ZIC2, ZIC4, ZIC5, ZNF250, ZNF695, ZNF804A, ZNF821

Column: vdae172_suppl_supplementary_table_s3.xlsx-Sheet1-gene
Genes (1957): AAK1, ABCA1, ABCA10, ABCA2, ABCA5, ABCA8, ABCA9, ABCB1, ABCC6, ABCC8, ABCG2, ABCG8, ABHD18, ABHD5, ABLIM1, ABLIM3, ACAP1, ACAP3, ACHE, ACSM2A, ACTA2, ACTC1, ADAM11, ADAM12, ADAM19, ADAM20, ADAM22, ADAM23, ADAM8, ADAMDEC1, ADAMTS1, ADAMTS10, ADAMTS4, ADAMTS5, ADAMTS6, ADAMTS7, ADAMTSL1, ADAMTSL3, ADAMTSL4, ADAP2, ADARB1, ADCY1, ADCY9, ADCYAP1, ADGRA1, ADGRB2, ADGRB3, ADGRD2, ADGRG1, ADGRL3, ADGRV1, ADIRF, ADM5, ADORA2A, AEBP1, AFAP1, AFF3, AGAP1, AGAP2, AGER, AGPAT4, AGRN, AGT, AHNAK, AHNAK2, AIF1, AIF1L, AK1, AKAP12, AKAP6, AKAP9, AKR1D1, ALDH1L1, ALDH8A1, ALOX5AP, ALS2, ALX3, AMH, AMY2B, ANGPT1, ANGPT2, ANGPTL4, ANK1, ANK2, ANK3, ANKRD10, ANKRD23, ANKRD28, ANKRD30B, ANKRD36, ANKRD36B, ANKRD36C, ANKRD37, ANKRD40CL, ANKRD6, ANKRD7, ANKS1B, ANKS4B, ANLN, ANO4, ANXA1, ANXA2R, APBB1IP, APC, APC2, APLP1, APLP2, APOBEC3G, APOC1, APOC2, APOD, APOE, APOLD1, AQP1, AQP3, ARAP3, ARC, AREG, ARFGEF3, ARGFX, ARHGAP21, ARHGAP23, ARHGAP28, ARHGAP29, ARHGAP44, ARHGAP8, ARHGDIB, ARHGEF12, ARHGEF15, ARHGEF2, ARHGEF7, ARID1B, ARK2C, ARL4C, ARL6IP1, ARPC1B, ARPP21, ARSD, ARTN, ARVCF, ASAH1, ASCC3, ASIC1, ASIC3, ASNS, ASPM, ASPN, ATAD2, ATAD2B, ATAD3C, ATAD5, ATCAY, ATF3, ATF5, ATP1A1, ATP1B1, ATP1B2, ATP2B2, ATP6V0A1, ATP7B, ATP8A1, ATP8A2, ATP8B1, ATP8B2, ATXN1, AUTS2, AVIL, AXL, B2M, B3GALT2, B4GALNT4, B4GALT1, BAALC, BACH2, BAG3, BCL2A1, BCL2L15, BEGAIN, BGN, BHLHE41, BICD1, BICDL1, BIN1, BIRC3, BIRC5, BLTP1, BLVRB, BMP5, BMP8A, BMPER, BNIPL, BOC, BRAF, BRICD5, BRINP1, BRSK2, BSCL2, BSN, BST2, BTBD3, BTBD8, BTG2, BTNL9, C11orf87, C11orf96, C1QA, C1QB, C1QC, C1QL1, C1S, C1orf162, C1orf226, C20orf144, C20orf204, C21orf58, C2CD5, C3, C3AR1, C5AR1, C6orf163, CA2, CACNA1A, CACNA1C, CACNA1D, CACNA1E, CACNA2D1, CACNA2D2, CACNB2, CACNB3, CACNB4, CACNG3, CACNG8, CADM2, CADM3, CADPS, CADPS2, CALB2, CALCB, CALD1, CALHM6, CALM1, CAMK2B, CAMK2D, CAMK4, CAMKV, CAMSAP3, CAPG, CAPN3, CAPRIN2, CAPS, CARD14, CARMIL1, CARMIL3, CARS2, CASKIN1, CASP3, CATSPERG, CAV1, CAVIN2, CAVIN4, CBLN1, CBR1, CBS, CCBE1, CCDC136, CCDC144A, CCDC175, CCDC180, CCDC3, CCDC78, CCDC80, CCL2, CCL3, CCL3L1, CCL4, CCL4L2, CCN1, CCN2, CCNB1, CCNB2, CCND1, CCNL1, CCNP, CCSER1, CCSER2, CCZ1B, CD14, CD163, CD2, CD27, CD302, CD36, CD37, CD3D, CD3E, CD44, CD46, CD52, CD53, CD63, CD68, CD69, CD7, CD74, CD81, CD83, CD84, CD8A, CD9, CD93, CD96, CD99, CDC20, CDC42BPG, CDCA3, CDH11, CDH15, CDH18, CDH2, CDHR3, CDK1, CDK15, CDK18, CDK3, CDK5R1, CDKN1C, CDKN3, CDON, CEACAM1, CEBPA, CEBPB, CECR2, CELF3, CELF4, CELF5, CELSR3, CEMIP, CENPA, CENPE, CENPF, CEP170B, CERCAM, CERKL, CFAP44, CFAP53, CFAP74, CFAP90, CFD, CH25H, CHADL, CHD3, CHD7, CHD9, CHGA, CHGB, CHI3L2, CHL1, CHMP1B, CHN2, CHODL, CHORDC1, CHRD, CHRM3, CHRNA7, CHRNB2, CIMAP1B, CIMAP3, CITED2, CKB, CKMT2, CLASP2, CLCN2, CLDN1, CLDN11, CLDN5, CLDND1, CLEC14A, CLEC2B, CLEC4E, CLIC3, CLIP1, CLNK, CLSTN1, CLSTN2, CLSTN3, CLTCL1, CLU, CLVS2, CLXN, CMTM5, CMYA5, CNDP1, CNKSR1, CNKSR2, CNP, CNR1, CNR2, CNTN2, CNTNAP1, CNTNAP2, CNTNAP4, CNTNAP5, COL11A2, COL12A1, COL18A1, COL20A1, COL21A1, COL25A1, COL27A1, COL28A1, COL4A1, COL4A2, COL4A4, COL6A1, COL6A2, COL6A3, COL7A1, COL9A3, COLEC12, CORO1A, CORO2A, COTL1, COX6B2, COXFA4L2, CP, CPEB2, CPLANE1, CPM, CPNE4, CPNE9, CPT1B, CPVL, CRB1, CRB2, CREB5, CREG1, CRHR1, CRIP1, CRTAC1, CRTAM, CRTC1, CRX, CRYAB, CRYBB2, CRYBG3, CSF1R, CSMD2, CSMD3, CSPG4, CSPG5, CST3, CSTB, CTC1, CTHRC1, CTRL, CTSB, CTSC, CTSD, CTSH, CTSK, CTSL, CTSS, CTSW, CTSZ, CTTNBP2, CUBN, CXCL12, CXCL16, CXCL3, CXCL8, CXCR4, CYB5D2, CYBA, CYBB, CYP1B1, CYP21A2, CYP26B1, CYP2D6, CYP46A1, CYP51A1, CYTIP, DAAM2, DAB2, DAB2IP, DBI, DBNDD2, DCC, DCDC1, DCLK1, DCN, DCT, DDIT4, DDX11, DENND2B, DEPP1, DES, DGCR8, DGKG, DGKI, DGKQ, DHCR24, DIAPH3, DIP2A, DIRAS2, DIRAS3, DISP2, DISP3, DKK3, DLC1, DLG2, DLGAP1, DLGAP5, DMTN, DNAAF1, DNAAF9, DNAH1, DNAH10, DNAH9, DNAJA4, DNAJB1, DNAJB13, DNAJB4, DNAJB7, DNASE1L2, DND1, DNER, DNM1, DNM3, DOCK3, DOCK4, DOCK7, DOCK9, DOK4, DOP1A, DPH1, DPP6, DPY19L3, DRAXIN, DRD4, DSCAM, DSCAML1, DST, DTNA, DUOX1, DUSP1, DUSP2, DUSP4, DUSP5, DUSP8, DYNC1H1, DYNC1I1, EBF1, EBF3, ECRG4, EDIL3, EDN1, EEF1A1, EEF1A2, EFCAB5, EFEMP1, EFHD1, EFNB2, EFR3B, EGR1, EGR2, EGR4, EIF3C, EIF4A3, ELAPOR1, ELAPOR2, ELAVL2, ELAVL3, ELL2, ELMO3, ELN, ELOVL1, EME2, EML5, EMP1, EMP3, ENC1, ENDOD1, ENPP2, ENTREP2, EOMES, EPAS1, EPB41, EPB41L2, EPB41L4A, EPHB1, EPHB6, EPN2, EPS8L2, ERBB3, ERBB4, ERC1, ERC2, ERICH1, ETS1, ETV1, EVI2A, F13A1, F3, FABP5, FABP7, FAM135B, FAM181B, FAM9C, FANCA, FAP, FARP1, FAT4, FBLN1, FBLN5, FBN1, FBXO32, FCER1G, FCGBP, FCGR1A, FCGR2A, FCGR2B, FCGR3A, FCGRT, FCRL2, FERMT1, FEZ1, FGF18, FGF22, FGF5, FGFR2, FGL2, FHDC1, FHL2, FILIP1L, FLT1, FLT3, FN1, FNDC5, FOCAD, FOLR2, FOS, FOSB, FRAS1, FREM1, FRMD3, FRMD4A, FRMD4B, FRY, FRYL, FRZB, FSIP2, FSTL1, FSTL4, FSTL5, FTH1, FUT9, FXYD5, FYB1, G0S2, GABBR1, GABBR2, GABRA1, GABRA2, GABRB2, GABRG1, GABRG3, GADD45A, GADD45B, GADD45G, GAL, GALNT12, GALNT16, GALNT17, GALNT18, GALNTL6, GALR1, GAP43, GAPDH, GARIN1A, GARNL3, GAS2, GAS6, GAS7, GBP2, GBP4, GBP5, GCNA, GDPD3, GDPD5, GFAP, GFOD1, GFPT2, GFRA2, GGT5, GHRL, GIMAP4, GIMAP7, GJC2, GLDN, GLRX, GLS2, GLUL, GMFG, GNB3, GNG11, GNG3, GNRH1, GOLGA6L7, GOLGA6L9, GOLGA7B, GOLGA8A, GOLGA8B, GOLGA8N, GP1BB, GPM6B, GPNMB, GPR12, GPR137C, GPR157, GPR171, GPR183, GPR34, GPR37, GPRASP1, GREB1, GREM1, GRHL1, GRIA2, GRIA4, GRID2, GRIK2, GRIN1, GRIN2B, GRIN2C, GRIN2D, GRIPAP1, GRM2, GRM3, GRM4, GRM5, GRM6, GRM8, GRN, GSDMB, GTF2IRD2B, GTSE1, GUCA1B, GYPC, GZMM, H1-2, H1-3, H1-4, H1-5, H2AZ1, H2BC15, H2BC9, H4C3, HAP1, HAS2, HBB, HBEGF, HCAR2, HCLS1, HCN1, HCN2, HCN4, HCST, HDAC10, HDAC4, HEATR4, HECTD4, HECW1, HECW2, HEG1, HELLS, HERPUD1, HES1, HES4, HES6, HGFAC, HID1, HLA-A, HLA-B, HLA-C, HLA-DMA, HLA-DMB, HLA-DPA1, HLA-DPB1, HLA-DQA1, HLA-DQB1, HLA-DRA, HLA-DRB1, HLA-DRB5, HLA-E, HMCN1, HMGB2, HMGCS1, HMGN2, HMOX1, HNRNPH1, HOOK1, HOPX, HPX, HRH3, HRK, HS3ST1, HS6ST1, HSF4, HSP90AA1, HSP90B1, HSPA1A, HSPA1B, HSPA5, HSPA6, HSPB1, HSPE1, HSPG2, HSPH1, HTRA1, HTRA4, HTT, HUNK, HYDIN, IAPP, IBA57, ID1, ID2, ID3, ID4, IER2, IER3, IER5L, IFI16, IFI27, IFIT1, IFIT2, IFIT3, IFITM3, IFNGR1, IFRD1, IGF1, IGFBP5, IGFBP6, IGFBP7, IGFBPL1, IGSF21, IGSF3, IGSF6, IGSF9B, IL10, IL16, IL18, IL19, IL1A, IL1B, IL1R1, IL1RN, IL21R, IL23A, IL2RA, IL32, IMPG2, INA, ING1, INHBE, INPP4A, INSM1, INTS6, INTS6L, IQCN, IQGAP2, IQSEC2, IQSEC3, IRF1, IRS2, ISG15, ISG20, ITGA1, ITGA11, ITGA2B, ITGA7, ITGAX, ITGB2, ITGBL1, ITIH5, ITK, ITM2A, ITM2B, ITM2C, ITPR1, IYD, JAKMIP3, JARID2, JDP2, JPH1, JPH3, JPH4, JUN, JUNB, KALRN, KANK3, KANSL1, KAT6B, KCNA2, KCNB2, KCNC1, KCNC2, KCND1, KCNE4, KCNH6, KCNH7, KCNIP2, KCNJ3, KCNJ4, KCNJ6, KCNJ9, KCNK1, KCNK12, KCNK3, KCNK9, KCNN2, KCNQ3, KCP, KCTD16, KDM5B, KEL, KIAA0319, KIAA1549L, KIAA1755, KIDINS220, KIF1A, KIF1B, KIF20B, KIF21B, KIF5A, KIF5C, KIFC2, KIRREL1, KLB, KLF2, KLF4, KLF6, KLHL17, KLHL29, KLHL3, KLHL34, KLHL35, KLRC3, KLRD1, KLRK1, KMT2C, KNDC1, KNL1, KPNA2, KRT17, KRT19, KRT8, KSR1, KSR2, L1CAM, LAMA1, LAMA2, LAMA5, LAMB1, LAMC1, LAMC2, LAPTM5, LARP6, LAT, LCK, LCP1, LDHA, LEAP2, LENG8, LFNG, LGALS1, LGALS3, LGMN, LHFPL5, LHFPL6, LHX1, LILRB4, LIMA1, LIME1, LIN28A, LIPA, LITAF, LMBR1L, LMBRD1, LMNA, LMOD3, LMTK1, LNX1, LNX2, LPCAT4, LRAT, LRG1, LRP1, LRP1B, LRP6, LRP8, LRRC17, LRRC37A, LRRC39, LRRC4C, LRRC66, LRRC7, LRRD1, LRRN1, LRRN2, LRRN3, LRRTM3, LRTM3, LSAMP, LSS, LST1, LURAP1L, LUZP2, LY6G5C, LY6H, LY96, LYG2, LYST, LYVE1, LZTS1, MACF1, MAD2L1, MADD, MAF, MAGI1, MAK, MAL, MAL2, MAMDC4, MAML2, MAN1A1, MAP1B, MAP1LC3A, MAP2, MAP3K21, MAP3K6, MAP3K9, MAPK10, MAPK11, MAPK13, MAPK8IP3, MAPKBP1, MAPT, MARCHF1, MARCHF4, MARCKSL1, MAS1, MAST1, MAST2, MATCAP1, MATN2, MATN4, MBNL2, MBP, MCAM, MCF2L, MCL1, MCTP1, MDGA1, MEGF6, MEGF8, MEIOC, MEIS1, MERTK, METRN, METRNL, MFAP2, MFAP4, MFSD6, MGAT3, MGAT4C, MGAT5B, MGP, MGST1, MICAL2, MICAL3, MICALL1, MICALL2, MINAR1, MIS18BP1, MKI67, MLLT3, MME, MMP15, MMP16, MMP19, MMP24, MNDA, MNMIP1, MOG, MON2, MPDZ, MPP2, MRC1, MROH1, MS4A4A, MS4A6A, MS4A7, MSI2, MSMO1, MSS51, MT-ATP8, MT-CO1, MT-CO2, MT-ND2, MT-ND3, MT-ND4, MT-ND4L, MT-ND6, MT1E, MT2A, MT3, MTCL1, MTCL2, MTMR4, MTMR7, MTUS1, MUC1, MUC20, MUSTN1, MX1, MX2, MXD3, MYC, MYH7B, MYL12A, MYL9, MYLK, MYLK3, MYO15A, MYO15B, MYO16, MYO6, MYO7B, MYO9A, MYRF, MYT1, MYT1L, NAMPT, NANOG, NAV1, NAV2, NAV3, NBEA, NBL1, NBPF15, NCAM1, NCAM2, NCAN, NCMAP, NCOR2, NDRG1, NDRG2, NDRG4, NDST3, NDST4, NEB, NEBL, NEK10, NEK5, NEK8, NEO1, NES, NEU4, NEUROD1, NEUROD2, NFASC, NFIA, NFKBIA, NFKBIZ, NHERF2, NHLH1, NHLH2, NHSL2, NIBAN2, NIBAN3, NID1, NINJ1, NIPA1, NKAIN2, NKD1, NKG7, NKX6-2, NLGN1, NLRC3, NMU, NNAT, NOS1AP, NOSTRIN, NOVA1, NPAS4, NPC2, NPIPA1, NPIPA2, NPIPB15, NPIPB5, NPL, NPM2, NPPC, NPR2, NPTX1, NPTXR, NPY1R, NR2E3, NR4A1, NR4A2, NR4A3, NRBP2, NRCAM, NRG1, NRIP3, NRP1, NRP2, NRXN1, NRXN2, NSG1, NTM, NTNG2, NTRK1, NTRK3, NUF2, NUPR1, NUSAP1, NYAP2, OBSCN, OGDHL, OLFM3, OLFML3, OLIG1, OLIG2, OLR1, ONECUT2, OPCML, OPRD1, OPRM1, OR10H5, OR1I1, OR2AT4, OR4D9, OSBP2, OSBPL6, OSM, OTUD1, OTUD7A, OVGP1, P2RX7, P2RY13, P2RY14, P4HA3, PACSIN1, PADI2, PAPLN, PAPOLB, PAPPA, PAQR6, PATJ, PAX6, PCDH11X, PCDH11Y, PCDH17, PCDH7, PCDH9, PCDHA1, PCDHA10, PCDHA11, PCDHA12, PCDHA13, PCDHA2, PCDHA3, PCDHA4, PCDHA5, PCDHA6, PCDHA7, PCDHAC1, PCDHB11, PCDHB12, PCDHB13, PCDHB14, PCDHB15, PCDHB16, PCDHB4, PCDHB6, PCDHB9, PCDHGA1, PCDHGA10, PCDHGA11, PCDHGA12, PCDHGA2, PCDHGA3, PCDHGA5, PCDHGA6, PCDHGA7, PCDHGA8, PCDHGB3, PCDHGB4, PCDHGB6, PCDHGC4, PCLAF, PCLO, PCNT, PCNX1, PCNX2, PCSK1N, PCSK7, PDE10A, PDE1C, PDE4B, PDE4C, PDE4DIP, PDGFB, PDGFRA, PDGFRB, PDIA2, PDK1, PDK4, PDLIM1, PDP2, PDXK, PDZD2, PDZRN3, PEX5L, PFKFB3, PGAP1, PGM2L1, PHACTR1, PHEX, PHF20L1, PHLDA1, PHLDA2, PHYHIP, PIF1, PIK3R1, PIK3R3, PIMREG, PIP4K2A, PITPNM3, PKD1, PKHD1L1, PKIB, PLA2G4B, PLA2G7, PLA2R1, PLAAT3, PLAAT4, PLAC8, PLAC8L1, PLAC9, PLAGL1, PLAT, PLAU, PLAUR, PLCB1, PLCB4, PLCH2, PLCL1, PLD3, PLEK, PLEKHA6, PLEKHB1, PLEKHD1, PLEKHG5, PLEKHH1, PLEKHH2, PLGLB1, PLGLB2, PLIN2, PLIN5, PLLP, PLPP3, PLPPR3, PLPPR4, PLTP, PLXDC2, PLXNA2, PLXNA3, PLXNB1, PLXNB2, PMAIP1, PMP22, PNCK, PNRC1, PODXL, POMT1, POU2F1, POU2F2, POU5F2, POU6F1, PPFIA2, PPFIA4, PPIAL4G, PPL, PPP1R14A, PPP1R15A, PRAG1, PRC1, PRCD, PRDM1, PRDM10, PRDM8, PRELP, PRICKLE1, PRICKLE2, PRKCB, PRKG1, PRKG2, PROM2, PRPH, PRR18, PRRC2B, PRSS23, PRSS27, PRSS53, PSAP, PSD2, PSD3, PTCHD1, PTGDS, PTGER4, PTGIR, PTGS2, PTH1R, PTK6, PTMA, PTN, PTPN22, PTPN4, PTPN7, PTPRB, PTPRC, PTPRD, PTPRE, PTPRM, PTPRN, PTPRS, PTPRU, PTPRZ1, PTTG1, PTX3, PXDN, PYCARD, PYHIN1, QDPR, QKI, QSOX2, RAB26, RAB31, RAB37, RAB3B, RAB3IP, RAB42, RAB6A, RAB7B, RAC2, RACK1, RALGPS1, RALYL, RAMP1, RAPGEF4, RAPGEF5, RAPGEF6, RAPGEFL1, RASA4, RASGEF1B, RASGRP1, RASIP1, RASL10A, RBP1, REEP1, RELCH, RELN, RERE, RFLNA, RGL4, RGS1, RGS10, RGS11, RGS16, RGS2, RGS5, RGS8, RHBDL1, RHD, RHOB, RHOF, RHOH, RILPL2, RIMKLB, RIMS1, RIMS2, RIMS3, RIPOR3, RIT2, RNASE1, RNASE6, RNASET2, RND3, RNF112, RNF152, RNF43, ROBO1, ROBO2, ROBO3, ROBO4, RRAD, RSKR, RSPH1, RSPH4A, RTN1, RTN4R, RUFY2, RUNX1T1, RUNX3, RYR2, RYR3, S100A1, S100A10, S100A11, S100A13, S100A16, S100A4, S100A6, S100B, S1PR3, SAG, SAMD11, SAMD14, SAMD3, SAMD5, SAMSN1, SAT1, SCD, SCD5, SCG2, SCG3, SCG5, SCIN, SCN11A, SCN1A, SCN1B, SCN2A, SCN3A, SCN3B, SCN8A, SCN9A, SCNN1A, SCNN1D, SCRG1, SCRT1, SCUBE2, SCX, SDK1, SEC14L4, SEC14L5, SEC31B, SEL1L3, SELENOP, SELENOW, SEMA3A, SEMA3B, SEMA3C, SEMA4D, SEMA4G, SEMA5A, SEMA6C, SEMA6D, SEPTIN4, SEPTIN8, SERINC2, SERPINA1, SERPINB9, SERPINE1, SERPINE2, SERPINF1, SERPINI1, SESN2, SEZ6, SEZ6L, SFRP1, SFRP4, SGIP1, SGK1, SGSM1, SH2D3A, SH3BGRL3, SH3BP5, SHANK1, SHANK3, SHC3, SHF, SHISA6, SHPRH, SHROOM3, SHTN1, SIRT2, SKAP1, SLAIN1, SLC11A1, SLC12A2, SLC12A8, SLC13A5, SLC14A2, SLC17A6, SLC1A2, SLC1A3, SLC22A13, SLC22A15, SLC22A31, SLC24A2, SLC24A3, SLC25A34, SLC2A14, SLC2A3, SLC2A6, SLC31A2, SLC38A1, SLC38A2, SLC38A5, SLC3A1, SLC40A1, SLC44A1, SLC4A10, SLC4A3, SLC4A4, SLC4A5, SLC4A8, SLC5A3, SLC60A1, SLC6A1, SLC6A12, SLC6A16, SLC7A11, SLC8A1, SLC8A2, SLCO1A2, SLCO2B1, SLIT2, SLITRK4, SLITRK5, SMAP2, SMC4, SMG1, SMIM10L2B, SMIM22, SMIM31, SMOC1, SMPD3, SMPDL3A, SNAP25, SNCB, SNORC, SNTG1, SOCS3, SOCS7, SOD2, SORBS1, SORL1, SOX11, SOX4, SOX6, SOX7, SOX8, SPAG8, SPARC, SPARCL1, SPATA13, SPATA6L, SPDYE16, SPDYE3, SPDYE5, SPDYE6, SPHKAP, SPI1, SPIN2A, SPMIP6, SPOCK1, SPOCK2, SPOCK3, SPON1, SPON2, SPP1, SPRY3, SPTAN1, SPTBN1, SPTBN2, SPTBN4, SQSTM1, SRCIN1, SRGAP2, SRGAP3, SRGN, SRRM3, SRRM4, SSTR2, ST18, STAB1, STAT2, STAT3, STAT4, STH, STK17A, STK31, STK36, STMN1, STMN2, STMN4, STMND1, STOX2, STRC, STRIP1, STX1A, STXBP1, STXBP5, STXBP5L, SUGP2, SULF2, SULT1C2, SV2B, SV2C, SVEP1, SVIL, SVOP, SYCP2L, SYCP3, SYN2, SYN3, SYNE1, SYNE2, SYNGR3, SYNJ2, SYNM, SYNPO2L, SYP, SYT1, SYT11, SYT12, SYT15, SYT2, SYT4, SYT6, SYTL2, TACC2, TAGAP, TAGLN, TAGLN2, TAMALIN, TAS2R30, TAS2R31, TAS2R4, TASL, TBC1D10C, TBC1D32, TBC1D9, TBKBP1, TBX2, TBX6, TBXAS1, TCAP, TCF7, TCHH, TCP10L, TDRD6, TECTA, TENM1, TENT5C, TF, TFR2, TFRC, THBD, THBS2, THBS3, THSD7A, THY1, TIAM1, TIGIT, TIMP1, TIMP2, TIMP3, TINCR, TLCD2, TLE4, TM4SF1, TMEFF2, TMEM100, TMEM130, TMEM132A, TMEM132B, TMEM132C, TMEM132E, TMEM144, TMEM151B, TMEM176B, TMEM178A, TMEM191C, TMEM213, TMEM232, TMEM235, TMEM266, TMEM44, TMEM45B, TMEM59L, TMEM63A, TMEM63C, TMEM86B, TMIGD3, TMSB10, TMT1B, TMTC2, TNC, TNF, TNFAIP2, TNFAIP3, TNFRSF12A, TNFRSF1B, TNFRSF25, TNFRSF4, TNFRSF6B, TNFRSF9, TNFSF10, TNFSF15, TNFSF9, TNIK, TNK2, TNR, TNXB, TOP2A, TP53BP1, TP53INP2, TPH1, TPM1, TPPP, TPPP3, TPT1, TPTE2, TPX2, TREM2, TRHDE, TRIM2, TRIM66, TRIM67, TRIM9, TRIO, TRMT9B, TRPM3, TRPM8, TRRAP, TSC1, TSC22D3, TSC22D4, TSHZ2, TSPAN18, TSPAN9, TSPOAP1, TSPYL2, TTC21A, TTC39A, TTC9B, TTLL7, TTLL9, TTN, TTYH1, TTYH2, TUBA1A, TUBA1B, TUBA4A, TUBB2A, TUBB2B, TUBB3, TUBB4A, TUBB4B, TXNIP, TYMP, TYMS, TYROBP, UBAP1L, UBC, UBE2C, UBE2S, UBR5, UCHL1, UCN, UCP3, UGT8, UHRF2, ULK1, UNC13C, UNC5B, UNC5C, UNC5D, UNC79, UNC80, UNKL, UPB1, USP24, VASH2, VAT1L, VCAN, VEGFA, VGF, VIM, VIPR2, VLDLR, VMO1, VMP1, VN1R1, VPS13A, VPS13C, VSIG4, VSIR, VSNL1, VSTM2B, VWDE, WDFY3, WDR86, WDR97, WFDC1, WNK2, WNT2B, WSB1, XKR4, YBX3, YPEL4, ZBP1, ZBTB46, ZDBF2, ZFAND2A, ZFAND5, ZFC3H1, ZFP36, ZFP36L1, ZFP36L2, ZFYVE28, ZIM3, ZMAT4, ZMYND10, ZNF331, ZNF382, ZNF385B, ZNF385D, ZNF488, ZNF532, ZNF540, ZNF549, ZNF552, ZNF556, ZNF600, ZNF608, ZNF653, ZNF704, ZNF782, ZNF804A, ZNF878, ZSWIM5

Column: vdae172_suppl_supplementary_table_s3.xlsx-Cluster2-gene
Genes (175): ADAMTSL1, ADAMTSL3, ADIRF, ALX3, ANKRD40CL, ANKRD7, AQP1, ARC, ARGFX, ARHGEF15, ASPN, ATF5, ATP2B2, BTG2, BTNL9, C1QL1, CACNA1C, CADM3, CAV1, CAVIN2, CCDC80, CCL2, CCN1, CCN2, CDH15, CDK15, CEBPA, CFAP74, CFAP90, CHGA, CHODL, CHRM3, CKB, CLDN1, CLDN5, CLEC14A, CLXN, CNDP1, COL11A2, COL20A1, COL4A4, CPM, CRB2, CRHR1, CRIP1, CRYAB, CYB5D2, DEPP1, DES, DIRAS3, DNAH9, DNASE1L2, DRD4, DUSP1, EEF1A1, EGR4, ENTREP2, F3, FABP5, FABP7, FAM135B, FAP, FERMT1, FGF18, FGFR2, FOS, FSTL5, GALNT16, GAPDH, GFAP, GJC2, GLS2, GRIN1, GRM4, GRM6, HBB, HCAR2, HCN2, HES6, HSPA1B, IAPP, ID1, ID4, IER5L, IGFBP5, IL1R1, IL21R, ISG15, KCNK9, KCTD16, KLRD1, KNDC1, KRT19, LAMC2, LIN28A, LY6H, MAL2, MARCKSL1, METRN, MOG, MT1E, MYLK3, NCMAP, NDRG2, NEK5, NHERF2, NKAIN2, NKX6-2, NOSTRIN, NR2E3, NTM, NTRK1, NUPR1, OLFML3, OR2AT4, PCDH11Y, PCDHGC4, PDGFRB, PDZRN3, PKHD1L1, PLAC9, PLEKHD1, PPP1R14A, PRKG1, PRR18, PRSS23, PTGDS, PTMA, PTX3, RAB26, RAB37, RACK1, RGS16, RSPH1, RSPH4A, S100A1, SAG, SCD5, SCNN1A, SEPTIN4, SERPINE2, SFRP1, SGSM1, SH3BGRL3, SLC12A8, SLC24A3, SLC38A5, SLC60A1, SLC6A12, SLCO1A2, SLITRK4, SMOC1, SPARC, SPHKAP, STMND1, SYT2, TIMP1, TMEM100, TMEM132C, TMEM213, TMEM266, TMEM45B, TNFRSF4, TNFRSF9, TPH1, TPT1, TTLL9, UNC5D, VIPR2, VSNL1, WFDC1, ZFAND2A, ZFP36L1, ZMAT4, ZMYND10

Column: vdae172_suppl_supplementary_table_s3.xlsx-Cluster4-gene
Genes (120): ABCA8, ADAM12, AKR1D1, AMH, ANLN, ARHGAP29, ARSD, ASPM, ATAD2, ATAD5, BAG3, C21orf58, CALCB, CBS, CCDC80, CCN1, CDCA3, CDK3, CEBPA, CENPE, CENPF, CFAP90, CHRNA7, CLNK, CLXN, CRHR1, CRX, CTSC, CXCL12, DDIT4, DIAPH3, DMTN, DNAJA4, DNAJB4, EBF1, EMP1, ENDOD1, EPB41L4A, FANCA, FCGR1A, FREM1, FSTL5, GGT5, GNRH1, GREM1, GRID2, H2BC15, HEATR4, HSP90B1, HSPB1, HUNK, ID4, IFIT1, IFNGR1, IGF1, IL19, IL1A, IL1RN, KCNA2, KIAA0319, KIF20B, KLHL29, KNL1, LRAT, LRG1, LRP6, MAL, MERTK, MIS18BP1, MKI67, MT-ATP8, MYRF, NEBL, NID1, NLRC3, NMU, NR2E3, OR1I1, PCDH11Y, PCDHGA11, PCDHGB3, PCDHGC4, PCLO, PIF1, PLAAT3, PLAUR, PLEKHD1, PLIN5, PMAIP1, PRR18, PTPN22, PTPRE, RASGRP1, RELN, RILPL2, RIMKLB, RSPH4A, SAMD3, SCN1A, SLC12A8, SLC22A13, SLC38A5, SLITRK4, SMC4, SMPDL3A, STAT4, SULT1C2, SYNE2, TAMALIN, TM4SF1, TMEM130, TOP2A, TRPM8, TUBA4A, TYMP, VSTM2B, ZMAT4, ZNF385D, ZNF782, ZNF878
